Gene lists read by software from the paper's tables and supplementary files (Rummagene). Names were converted to human gene symbols, whatever the organism studied; row order is not kept.

Genes (1094): PCBP2 REEP4 SCRN1 PHGDH RPL29 XRCC5 HADHA RANGAP1 SERP1 CYB5B MACROH2A1 FUNDC2 FDPS LITAF TEAD4 CAST SPG21 PFN2 PJA2 RPL24 HUWE1 CLTC SUPT16H SLC39A9 ZNF219 AP3B1 ITM2B BNC1 RAD23B APRT SF3A1 NCK2 GNB1 FAM168B LAMTOR2 SSU72 ACSS2 DR1 ATP2B4 TMSB4X RPL38 FASTK RPS24 EPAS1 NFIC MLH1 PAM SIPA1L3 MICAL2 DYM USP10 H2BC21 CDC42BPB RTF2 YWHAB WNK1 CCNB1 TANC1 MAP1LC3B WDR45B CHD1L CKAP5 CLTA EIF4B EXTL3 DBN1 RRP36 ADAR TMED2 PRDX6 SQSTM1 SPECC1 RPL37 MMADHC DYNC1H1 YARS1 PA2G4 EIF3E KRT5 IPO7 PSAP NDUFB2 ZFAND6 ZNF609 BOD1 NELFE TES ITGB1 PPP3CA TLN1 AKR1A1 BAG6 GPR87 PARD3 PRDX1 ATP1A1 SLC2A4RG DOCK1 PPA2 PPA1 MYO1B VARS1 INTS10 NAB1 SERINC2 COX7A2L CDK11B ENSA LAD1 HMGA1 TRIP12 TPD52L1 S100A6 MED15 RNF130 AKT1 ALDH7A1 CKAP4 ACOT7 LIMA1 NME1 CAV1 TRAM1 RBM23 CAB39 TUFM ZPR1 CTNNBL1 ATP5PF MORF4L2 CD59 ANP32B TUBB ZMYND8 AHSA1 DCAF6 BCL7B ARIH2 RPL19 MECR ADRM1 HSPA4 CSNK1G3 KHDRBS1 IFNGR2 EIF2S3 CTNNB1 CEBPD EIF3L ISCU ARF3 ELK3 PNRC1 AGPAT1 RTCA TBC1D2 CREG1 ASCC2 FNTA AGO2 MAPKAP1 LRPPRC HNRNPUL1 PTPN14 ATP5MJ NACA TUBA1C COPS3 PHLDA1 KCTD1 GRB2 CLMB TTC1 ATP5F1A EIF5 HSP90B1 DGCR8 ELOA STK25 SF1 CTDSPL DOCK5 RPL35A ASB1 KPNB1 PABPC4 YEATS2 SRSF4 KCMF1 TRIM8 MSN ANXA8 RBM15B FAT1 OGA SQOR TRIM25 CGGBP1 PITHD1 SERBP1 UBAP2L DSTN AMFR YBX3 LAMB1 ID1 H1-3 SRP68 KGD4 RPL31 FOXO3 RAB4A HADHB B4GAT1 SNRPD3 MTDH ARFGEF2 HS1BP3 SRP72 PPP1R15A PYGL TADA3 PTK2B FH LRRFIP1 RAB7A TMEM54 HSPD1 LMNA BRI3 TAF9 S100A16 TSC22D1 AGFG1 MSMO1 FADS3 STRAP ARPP19 SH3PXD2A RPL30 C1orf122 BEX3 TMBIM6 SMARCA4 H2BC18 SRP9 CNN3 LRP11 FASN SLC3A2 PICALM RNF31 MYO1D KRT6B EPRS1 EZR LAMA3 PDLIM4 MICOS13 HIPK2 YBX1 GSK3B RAB32 RPL8 C1QBP HIPK3 LSM14A RPS27 HNRNPA0 SRA1 C6orf62 EIF4H RAB3GAP1 PPP2CA HDLBP RPL12 PTMA HSP90AB1 TXNIP MCC DSG2 THAP3 IGF2R MAZ ETS2 ADH5 PSAT1 NEDD8 KANSL3 DSE NDUFV1 OSTF1 ITPK1 GOLPH3 CDKN2A NXN UBE2N CDK16 TBCA CCND2 ST13 FNDC3B H1-4 TBC1D14 ARID1A PRR13 ERI3 NDST1 SDHC NECTIN1 CDC42SE2 RPS10 ELOVL5 CTNNA1 RPS11 SAE1 BTF3 RABGGTB MYH9 FXYD3 STRN4 GADD45A CANX POLR1D ARF4 MMS19 FERMT1 MTLN RTRAF RFXANK B4GALT1 TMED10 CNOT1 ITCH UCK2 APMAP TERT TRAF7 METAP1 WIPF2 DDOST ALDH1A3 HIF1A DGKA PCNX2 MYO1C UBALD2 ZFR BUB3 RPL22L1 MRPL11 MINK1 IMMT UBAP1 NF2 S100A10 MAPK13 NDRG1 UBQLN1 MGAT4B EIF2D BRD2 TCP1 TMEM106C DMKN RNH1 MEX3C IER3 TAF7 RABL6 IRF2BPL EWSR1 NME2 ICMT VARS2 TFG PITPNA PLCH2 R3HDM2 ANXA1 TMEM43 POLR2A RHOA MCL1 XPOT ASNS SPTAN1 HNRNPK FLNB PXN PHB2 LTA4H SCRIB GLRX3 DDX17 SMARCC1 DCAF7 SMG1 PALLD UBE2Z SERPINH1 NAP1L1 CALM1 PTP4A2 TFAP2A ARAF HTRA1 COPZ1 SFN CNOT7 DPH5 LARP6 PDXDC1 ATL3 RALGAPB HAPSTR1 RAB6A EMC4 RPN2 PTPRF ATP5PB H4C12 JUP RPS8 CSDE1 H2BC12 ECD SFXN1 ATPAF1 NDUFA13 SPRED2 RAP1GDS1 TNFRSF10B ZNF532 CLIP2 NRBF2 H3C11 SERF2 INPP5D CERS2 KDM5B HSD17B12 CUEDC2 EGFR VEGFA JAK1 CIRBP PLEC LASP1 FN1 CTBP1 AKR1B1 CD46 DDB1 RING1 CCT3 PRELID1 PITX1 PHLDA3 RPL9 ITGA6 SIAH2 MRPL37 AGBL5 UQCC2 PNPO NICOL1 DUSP7 SRRM2 GSTO1 ACTN1 CCT7 LTAP1 PSMB4 CSNK2A2 SMS CCDC6 TRAP1 GSPT1 HSPA9 HDAC3 FKBP5 KRT6A AIDA EIF3I TFDP1 ATP5F1D CDC123 ADNP TCEA1 RPS3 PKP4 APLP2 COPG2 ATG13 RNF145 TMEM94 SURF4 TOM1L1 PRRC2A HSP90AA1 IL20RB SKP1 MARK3 HMGN2 HIRA SP1 HAX1 RPS13 HDAC1 MDM2 C12orf57 TNPO1 ITPR3 UHMK1 GDI2 MCCC2 COX7C BZW2 H4C5 TM7SF3 PRR14 RSL24D1 CAV2 FIP1L1 PIAS3 RTN4 MAP4 COL17A1 RPL7 NFE2L1 SSRP1 UBE2D2 ZNF496 SRP14 FEZ2 SF3B2 DLST YWHAQ TRIM28 CAMTA2 SSH1 UPP1 IQGAP1 CASP4 RPL18 NOMO3 YKT6 ECPAS APH1A EIF4G2 TMED7 PTGES3 GHITM MICA LONP1 DDX3X RAD21 DENND5A CSNK1A1 HNRNPC MPRIP NUCKS1 RPS14 SRSF5 BZW1 NOMO1 HLA-A OPTN RAC2 ECH1 BMP1 ATP6V1G1 CMAS EIF3F NOMO2 CLMP CDKN2B SCYL1 RAB12 RPL11 CBS EIF3K TSTD1 HIGD1A DCTN4 NPM1 TXNL4A METTL9 SF3B5 MRPS27 SLC25A3 DEAF1 STK16 RNPS1 SMYD2 PSMC5 PERP S100A11 SPTBN1 ILRUN SPATA20 DAXX RPL36 PROSER2 FADS1 CCNY ERGIC1 CDKN1A LCMT1 AKR1C1 VDAC1 SNX3 ALDOA CAP1 FEZ1 CLEC2D RNPEPL1 SEC22C CLSTN1 NHSL3 NCKAP1 COX4I1 ATP6V0B NONO RPL32 CLASP1 TUBA1B PPP4C PPP5C EIF2S2 CFL1 ARHGEF5 ACAA1 SDCBP ITGB1BP1 NELFB TFPI2 PLCD3 BTG2 PPP1R14C DNM2 PDLIM1 TIMP1 ASAP2 CDC16 PPP1CB SLC35B2 BLVRB SSR3 MTHFD2 RPS6KB2 RAB38 CMIP MTCH1 ARRDC4 SND1 EIF4EBP1 RALY GNA12 RPS19 CCT8 VAPA PHLDB1 PBX2 LGALS3 PPP2R5D EIF3M UBE3B CSNK2B RPS20 REPIN1 TTC7B SPATS2 WASF2 YAP1 CDC20 G3BP1 BOLA3 ANKRD27 CCNH NRAS GTPBP2 HEBP2 SLC50A1 ITGA3 PKP1 TMEM258 RPS7 H2AC20 GPC1 IRX2 VMP1 RAC1 SMARCD2 IER5 ANKRD11 RPL13A SDF4 DDX47 HNRNPAB SDHB TOMM6 AXL SRSF3 WSB2 ZNF787 ACAT2 PYGB AKIRIN1 SPPL3 LARP1 RIN1 PTPN1 DDX21 H3C4 SGPL1 STX6 COA1 EIF4A2 EBNA1BP2 LAMC2 CCND3 TNIP1 CAPG HK1 TMEM219 PSMD11 ATP2A2 RCC2 KIAA0319L TTL AREG FUBP1 ADAM9 BAIAP2L1 SLC9D1 TRAF3IP2 FSTL3 RELA AKT2 PSMA3 CTSD SETD3 RHOC CIZ1 DEDD DDX42 RPL10A YTHDF1 PLXNB2 TJAP1 H2AC13 RPL27A RARG HLA-B COMMD6 ZC3H12A ETF1 SHMT2 MPST DCTD MYL6 TGFBR2 SETD5 DDX5 TRAK1 PFKP RARS1 GFM2 SLC38A1 SINHCAF RBFOX2 LRRFIP2 TAGLN2 PEA15 TIAL1 H1-5 PTK2 KHNYN MRPS10 ALKBH5 MGRN1 ANP32A UBE2E3 CHTF8 PPP2R5C SEC22B EEF1G HIBADH LMNB2 TARS1 MFF PFDN5 CEP170B LYPLA1 TAPBP ANXA11 DAZAP2 NCOA4 AP2B1 YWHAE POLR2G KDELR2 RPS9 PPP1CC CS TXNRD1 AGPAT2 WDR1 PRNP CTBP2 EIF4G1 ASH2L AKAP12 PRICKLE1 ATN1 COA8 CERCAM GLUL ACTR2 PLS3 RPN1 MBNL1 TOMM20 BRMS1 TCF12 MPV17 KLC1 PSMC2 CEBPG AP2A1 RPS23 RPS12 MOCOS ENTREP3 EEF1A1 LMAN1 UBE3C AP2M1 CLIC4 IRF6 ATP6V0E1 SLC7A1 PHC2 PSMF1 HNRNPA1L2 TP63 KIAA0930 TNS4 KRT7 HDGF CDYL H1-2 TRIM27 NCOR2 HSPE1 CSNK2A1 ARTN COX5B DAB2IP CTTN ZNF593 HLA-C FBXW11 SRSF1 APP GTF3C6 RUNX1 SMARCD1 VPS35 CHP1 ZFAND1 SHC1 PPP2CB SCAF1 PAFAH1B2 STARD3NL SFPQ PRPF8 LSM2 ARHGEF10 XPO7 COMT KCTD5 EHF RPE ZYX AP1B1 LDHB EIF3A AFF4 DUSP1 AK4 SNCA MCRS1 ACLY CTDSP2 CSNK1D SARAF JUN TOMM7 BTBD6 RPS17 CAPZB WARS1 EVC RPS26 RPS5 KCTD12 CAPN2 BOK RPS18 MAP4K4 HNRNPA1 LAMB3 CNIH1 CDK4 SNRNP200 YARS2 OLA1 ZMYND19 CD164 RAF1 KRT18 GUK1 LAPTM4A ZDHHC7 CAPN1 SNRPA THG1L JADE2 LSM3 EIF3H RPL15 RRAS ATP5MC2 MTSS1 MYL12A ANXA7 RNF7 CCT4 FBXO7 ATP5F1B PEX19 JTB AFF1 MRPL3 SEC14L1 CDC42 TUBB6 RPL23A VPS51 TANC2 IPO5 CAPZA1 TEX2 UBN1 EPHA2 PTDSS1 TSPYL1 ZFAND3 MKRN1 RPL41 IARS1 AP3S1 KRT8 AHNAK2 ZNF185 NDUFV2 GTF2I ADK MRPS16 S100A14 CDC42SE1 ZNF664 ELOB EEF2 ZC3H11A PPCS EIF2AK1 WDR41 PLPBP TINAGL1 DSP SLC38A2 MED24 SELENOH DDR1 PFDN2 SCAMP4 MAPKAPK3 TPM4 MARCKS UBA1 PSMB8 FBRS PKM FTL ARF1 PSMB1 STK24 MET RYK NSUN2 HNRNPA2B1 UQCRQ IDH1 TRNP1 DAP PTP4A1 VPS28 PJA1 MRPL48 UBE2D3 FHL1 MPZL1 DIAPH1 APBB2 CD63 RNF41 STC2 SPATS2L MOV10 CDCP1 CLIC1 STARD10 TNFRSF12A GATAD2A MGST1 CAMLG ELL2 UQCR11 NMRAL1 CYFIP1 KDELR1 KRT6C KLF13 FOSL2 RAB13 PER1 TMEM9 KIF1C SDC1 SF3A3 IGBP1 SEC31A ATP13A2 RPL5 CD44 NOC2L THRAP3 DCTN2 RPA1 UQCRH S100A2 MDH2 CYREN TRIP10 RPS21 SHISA5 FKBP1A SEMA3C ACTR3 TGFBI CAPRIN1 DPYSL2 AZIN1 IL4R GMPS TENM2 TIMM23 VCP TAB2 RAB10 FOXK2 NOLC1 H4C11 HINT1 CRTAP FRMD6 RPS6 RCN1 BACH1 FAM120A CHAC1 NR3C1 PRKAR1A PEAR1 MYL12B GLO1 UQCRC2 RALB METTL5
Column: supp_gad.319590.118_Supplementary_Table_3.xlsx-Sheet1-transcript
Caption: Supplemental Material

Genes (24): H4C11 H2BC18 H1-2 H2BC11 H2AC16 H4C12 H3C11 H4C4 H2BC21 H1-5 H2BC9 H2BC5 H1-4 H2AC20 H2AC13 H2AC15 H1-3 H3C4 H2BC15 H2BC12 H4C5 H3C3 H2AC17 H4C2
Column: supp_gad.319590.118_Supplementary_Table_2.xlsx-Sheet1-References
Caption: Supplemental Material

Genes (180): EEF1A2 MYH14 GAPDH EIF3E FASN FAU RPL30 EEF2 CTSH WDR89 RPL14 RPS19 UBA52 RPL27A SIGMAR1 LAMA5 RPL24 PGLS VIM MAPKAPK2 RPS10 ABCB7 RPS28 RTRAF NT5DC2 RPL10 SACK1H GYG1 RPL7 PABPC1 AHCY RPL13A RPS26 HTRA1 RPS3A RPL31 RPL22 RABGGTB PTGES2 RPL35 RPS9 RPS4X RPL22L1 RPLP0 RPS18 RPLP2 RPL18 AP3B1 TAF10 RPS14 PNKP IPO7 RPL36A RPS20 RPS11 RPL41 EEF1A1 TUBB3 RPL12 PACS1 RPS24 RPL27 PC COL4A1 SLC19A1 NAP1L1 SLC25A5 RPS27A RPLP1 VDAC1 RPL21 GLRX3 NME2 SRP72 RPL29 LMF2 RPL19 RPL39 EEF1G SECTM1 SNX5 COL6A2 RPL36 ETHE1 RPL23 AGRN EIF2A RPS23 TPT1 EVPL NOP53 RPL10A CHCHD3 PGM1 RACK1 STX12 SEPTIN8 IPO5 RPS6 RPL6 HNRNPA1 GAMT RPL15 HSP90AB1 TKT IMPDH2 RPL8 MTA1 ACTG1 RPL32 NCLN EIF3F RPL34 EIF3L RPS7 RPS2 COL18A1 RPL17 PABPC4 RPL37 CAND2 EEF1D RPL18A MZT2B CCNI RPL5 NUP35 RPS29 TSC2 RPS21 GLUD1 PFDN5 EEF1B2 RPS8 RPS15A NAA10 RPS3 RPS12 BRF1 RPL4 RPS27 SSR4 RPL28 RPL7A MTCH1 EIF3H CCT4 RPS13 CLPTM1 CIRBP COX7A2L ATP5MC2 RPL38 NPM1 PRCP YBX1 RPS15 ODC1 RPS5 EIF2S3 EEF1E1 RPL26 LCMT1 CRTAP RPL11 HEXA ALKBH7 RPL23A RPS25 CCT2 AP2A1 MOGS EIF4B RPL9 RPL37A HSPA8 RPS16 ECSIT CD44 YBX3
Column: supp_gad.319590.118_Supplementary_Table_2.xlsx-Sheet1-Unnamed_1
Caption: Supplemental Material

Genes (51): RPL34 RPL4 RACK1 RPS20 RPS19 EEF1D RPS15 RPL41 RPLP0 EEF1G HNRNPA1 RPS11 RPS21 RPL32 RPS14 RPS25 RPS3 RPL9 EIF3H RPS5 RPS24 RPL14 PABPC1 RPL13A RPS16 RPS15A RPL23 RPLP1 RPS27A RPS9 RPL8 RPL7A TPT1 RPS3A RPL5 RPS10 RPL10A RPL19 EEF2 RPL6 RPL18A RPL30 RPL12 RPL39 RPL24 EEF1A1 EIF4B RPS4X RPL37A EEF1B2 RPLP2
Column: supp_gad.319590.118_Supplementary_Table_2.xlsx-Sheet1-Unnamed_2
Caption: Supplemental Material

Genes (77): RPS7 RPS6 RPS20 RABGGTB YBX1 FASN PFDN5 CRTAP EEF1A1 RPL36 RPS19 RPL13A PABPC4 RPL37 RPL29 RPL41 RPL8 RPL31 RPL9 RPS24 ATP5MC2 RPS18 RPS10 RPL12 EIF3E EIF3F RPS12 NAP1L1 RPS3 RPS23 SRP72 RPS8 RPL38 RPS11 EIF4B RPS9 RPL30 HNRNPA1 RPS27 CCT4 AP3B1 RPL18 NPM1 NME2 HSP90AB1 RPL11 RPL15 RPL32 VDAC1 EIF2S3 EIF3L HTRA1 RPL7 RPL24 RPL19 LCMT1 RPS26 AP2A1 COX7A2L MTCH1 CD44 RPS14 RPS21 CIRBP RPL27A IPO7 RPS13 IPO5 RPL10A RPL22L1 EEF2 GLRX3 RPS5 EEF1G EIF3H RPL23A RPL5
Column: supp_gad.319590.118_Supplementary_Table_2.xlsx-Sheet1-Unnamed_3
Caption: Supplemental Material

Genes (521): MGAT5 DTX1 ARF6 SAMD12 SYNCRIP H1-0 ZNF48 PIK3R3 NOCT HYCC1 ZDHHC5 CNTROB CRAMP1 UBA5 FKTN TEAD1 SPIN3 PPP1CC FAM53C PUM2 NOD1 FAN1 MAPKAPK2 MYC MAPKAP1 TSC22D4 NANS TBC1D24 OTUD4 ZFP91 CDIPT BBX MAPK9 DXO E2F2 TCHP ANLN SLC25A22 SPTBN1 CD82 NR2F1 HCFC1 TIMM21 KYNU TAMALIN TNRC6B ASB1 LRSAM1 WNK3 TMEM164 AGTPBP1 ARHGEF11 TLE4 CNOT1 PPP2R5A XPO1 EID3 ADGRL1 DNAJC13 CSNK1A1 RBBP7 APOBEC3C CAB39 CERS6 HOMER1 LZTS1 FEM1B RAI1 CCND1 RPL6 USP20 CDC42BPA GPRASP2 USP7 ADAM10 UBE2L3 SH3BP5L ZNF148 RPS24 ASPHD1 SPIN1 RBBP6 CDK8 LMO4 MKKS SHISA2 ABCE1 ANKRA2 BCL2 ASTN2 MCMBP PPP1R9B FUNDC1 PIK3C2B CCR9 ULK3 ITPR2 FOXJ2 TMEM42 CAB39L STX2 INSYN2B UBE2H SLC39A3 SRRM2 USP9X USF3 XPO6 GPRASP3 PAIP2 RPLP1 FAM219A TASOR2 GATA3 PAK4 MAN1A2 SMAD5 ZNF800 TUBA1B PNMA2 MUS81 LRRC1 TRIM2 MED13L NDST3 CCNI PKD1 GRB10 PPP4R3B TIMM13 GPSM3 TRIM21 OXR1 SLC38A1 STK17A TAF4B CDC123 FUT8 BCL2L1 FAM168B CTBP1 CUL1 TET3 TARDBP MAN1A1 ATN1 CYRIB ARHGEF12 TAB3 CDC42SE2 SNRPD2 WNK1 SMARCD3 GNAI1 EXT1 PTGER4 GNB1 TMEM205 CHST10 DYNLL2 GARRE1 JOSD1 CDK14 AFF3 ELF1 CAMK2D PPP1R13L NSD3 SLF2 EOLA2 YAP1 S100A13 FAM199X GABARAPL1 HDGFL3 PPP4R3A ZHX1 CHST11 TMEM248 MAP3K2 KPNA1 GAB2 CEP164 DNAJC1 IGFBP6 DHX32 DLG1 NXT1 PEX2 OXNAD1 MAP7D1 UBP1 DST ITPKB PUS1 MSL2 TMEM65 CNOT6 BUD31 KLHL2 TAB2 RAD21 CNOT8 JUNB CD81 TLE1 EP300 NFE2L1 AP5M1 STK11 PPP6R1 FRYL NLRC5 RCBTB1 MORC2 FBXL19 ZNF320 ZSWIM1 FASTKD1 UBE2G1 TMX4 SNRPA RPL36 PLEKHA2 R3HDM2 MARF1 RPS21 GALK2 MTFR1L EXOC5 KLHL8 PITPNC1 TCF19 NXPE3 STXBP5 GRK5 PITPNA UBE2D2 PA2G4 GINS1 CENPI ZNF367 MAML2 SHB EPDR1 KIF4B HNRNPH2 TTLL5 ZNF280B PLP2 SETD3 SOX4 BAZ1A CPSF4 TAOK2 ANKIB1 RALY NR2F2 SAMD4B YWHAH RPS23 SLC39A1 WDR24 BROX PELO NONO DDX28 H3-3B ERCC6L2 ROCK1 CSNK2A1 RAD17 MACF1 CCND2 MRTFB ABCA7 NLRP10 ALKBH3 PLEC MT-CYB SIGLEC11 TCEAL8 RFXANK TASOR TOR1AIP2 UGP2 CDK13 ZNF521 PPP2CB TAF7 BARD1 CDK17 FBXO44 ARK2N DCLRE1A TIMP1 HNRNPD CSNK1E SLC12A8 WDR77 ASAH2B KPNB1 XRCC3 MBNL1 ETS1 PRKD2 CLOCK ELK3 RPL23 SCYL2 HS2ST1 BLMH ERI1 ZNF865 PAFAH1B2 FRRS1 AFTPH ADARB1 EPS8 ROCK2 ITPR1 HEMK1 RPS19 ARL6 CDK6 CENPN DYRK3 ARHGEF9 ARMCX5 GSK3B WDTC1 PIK3CA R3HCC1L PAFAH1B1 MGRN1 QKI MACROH2A1 SLC35B3 LEF1 NUCKS1 PTPN21 AARD PPP6R3 BTN2A1 CYREN MICALL2 USF1 BTBD7 STK26 PPP1R3D SRGAP2 HAPSTR1 GARIN5A SMCR8 RAB10 CNKSR3 FGD5 PALS1 ENOX2 NCR2 ZNF672 CASKIN2 TFCP2 TUBGCP4 TNFRSF8 VEPH1 ARHGAP11A CDYL FAM135A B3GNT2 CDK19 SMURF2 ZNF664 PLXNA2 SET DGKH ERBIN POLR2A MYO9A TPX2 EML4 BCL9 NSUN7 TLE3 MAP3K11 JPH1 RNF4 AIRIM FYN DUSP16 TRIM44 GNB3 LUZP1 ANKRD42 PTP4A2 RECQL SNX33 TAOK1 EMC3 WDR26 HPS4 ARAP2 FAM43A DIAPH1 MACO1 ARHGAP35 MMP19 LST1 CCDC9 DECR1 ZFYVE1 WAPL SPATS2 ATXN7L3B P2RX1 GNG12 DBF4B CARD8 SH3TC1 STAG2 PLEKHG4 L3MBTL3 NEK11 TGFB1 CCDC71L ANKRD13C HIPK1 CRACD PATZ1 LYSET ARF3 GLS NSD2 GIPC1 HSD17B7 AHDC1 CRACR2A PPP2CA CSNK1G1 HNRNPH3 SPDYA SAP30 MTA2 NDFIP1 NR1H3 DDX6 CFLAR PEG10 SRGAP2B BRD10 TBC1D5 ATP13A3 FBXO7 TAF6 RUNX1 NUDT4 ZNF45 FLNC SLC38A5 UBE2Q1 ZNF740 VPS28 GABPB2 MLLT6 ARMCX3 SLC16A10 JAK2 CHIC2 TMEM184C MED13 PTPN11 PDZD2 TOB2 BCL11B RPS12 BTBD3 HNRNPLL CSNK1G2 GRAP SIPA1L1 CERS2 JRK IRS1 SLC2A1 RNF19A HEXIM1 BCL9L TSPYL2 ODC1 ZHX3 TCF12 ATP2B4 APAF1 CACUL1 VPS9D1 ZNF609 SYTL4 UBL3 ARSJ PANX1 NCK2 FOSL2 MAGI1 TRAPPC9 NCOA1 RTN4IP1 PTER FKRP CNOT11 TRIM11 RMND5A PABPC4 WAC GPBP1L1 IPO8 CCDC80 RAB9B ZDHHC14 GYG2 YME1L1 SAMD9L
Column: supp_gad.319590.118_Supplementary_Table_2.xlsx-Sheet1-Unnamed_4
Caption: Supplemental Material

Genes (69): ELK3 RPS12 GSK3B RAB10 MAPKAP1 TIMP1 ATN1 MBNL1 RAD21 TAB2 SPTBN1 CAB39 SRRM2 R3HDM2 RFXANK PLEC RUNX1 ASB1 PPP2CB SLC38A1 FOSL2 KPNB1 POLR2A ARF3 SETD3 TUBA1B PTP4A2 MACROH2A1 RPS21 CERS2 CDC42SE2 RPS19 PABPC4 PA2G4 FBXO7 YAP1 VPS28 TCF12 PAFAH1B2 WNK1 RPL36 CSNK2A1 CDC123 PPP1CC CNOT1 TAF7 FAM168B PITPNA SNRPA NUCKS1 CTBP1 CDYL CCND2 NCK2 PPP2CA RPS24 ATP2B4 MGRN1 GNB1 ZNF609 SPATS2 ZNF664 DIAPH1 RALY NFE2L1 NONO UBE2D2 CSNK1A1 RPS23
Column: supp_gad.319590.118_Supplementary_Table_2.xlsx-Sheet1-Unnamed_5
Caption: Supplemental Material

Paper: PMC6499322
